Paper: PMC12385345
Gene lists read by software from the paper's tables and supplementary files (Rummagene). Names were converted to human gene symbols, whatever the organism studied; row order is not kept.

Column: genes-16-00908.nxml-Table_1-Gene_Symbol
Genes (20): LRPAP1, AHR, MAF, CLDN8, GBP1, TBX21, SLC47A1, CEACAM5, IL10RA, OR2L13, CEACAM3, REG1A, IGF1, IFITM3, ISG15, REG1B, S100A9, FGFR2, REG3A, CEACAM6

Column: genes-16-00908.nxml-Table_3-Gene_Symbol
Genes (16): SLC6A19, PCK1, IL17A, CXCL5, CHI3L2, GUCA2A, IL1B, REG1B, SAA2, CLDN8, HMGCS2, CXCL6, SLC26A4, REG3A, HAVCR1, S100A9
